Paper: PMC2657914
Source: Rummagene, which extracts columns of genes from supplementary tables. Genes are given as human symbols even where the study used another organism, and not in the table's order.

Column: 1471-2164-10-90.nxml--Unnamed_1
Caption: Upregulation of PACAP could have an important impact on IL-**6**  Comparison of commonly regulated gene families in PACAP-stimulated sympathetic primary neurons versus IL-induced PC12 cells (data derived from [53])Gene abbreviationADCYAP1BCL2L11CXCL10CXCL13CYP4F16EGR1GSTA3HSP90B1JAK2KLF6NFIBNR3C2ST8SIA3ST6GAL1SLC6A3SLC12A5SLC30A2TUBBTIMP1
Genes (15): GDF15, PSMA1, GRID2, GNAZ, STX4, TGOLN2, COL12A1, FGG, LIMS1, GSTA3, CHRM3, PI4KB, AKR1C1, P2RX2, CASP1

Column: 1471-2164-10-90.nxml--PACAP-stimulated_sympathetic_neurons_data_are_from_53
Genes (24): NR4A2, SLC2A3, ST8SIA1, SLC2A1, GSTA3, SLC1A3, CXCL1, BCL2L11, KLF4, SLC18A2, SLC7A3, CYP1B1, SLC7A1, JAK2, NR4A1, NR4A3, EGR1, KLF9, ADCYAP1, TIMP1, ST6GAL1, SLC24A2, NFIA, TUBA4A

Column: 1471-2164-10-90.nxml--IL-6-stimulated_PC12_cells
Genes (18): EGR1, KLF6, BCL2L11, TIMP1, ADCYAP1, NFIB, HSP90B1, JAK2, ST8SIA3, CXCL13, CXCL10, SLC30A2, NR3C2, TUBB, ST6GAL1, GSTA3, SLC12A5, SLC6A3
